Paper: PMC8267690
Gene lists read by software from the paper's tables and supplementary files (Rummagene). Names were converted to human gene symbols, whatever the organism studied; row order is not kept.

Column: cancers-13-03175.nxml--Associated_Factor
Genes (19): HNRNPU, MCL1, ATM, RBMX, IDH2, EP300, NPM1, DNMT3A, CEBPA, DHX38, HNRNPH2, CWC27, SNRNP200, RUNX1, HNRNPUL1, BRCA2, DDX42, KRAS, IDH1
